Paper: PMC11804303
Source: Rummagene, which extracts columns of genes from supplementary tables. Genes are given as human symbols even where the study used another organism, and not in the table's order.

Column: ALL-80-489-s001.docx-0-Unnamed_0
Genes (9): C12orf57, C2, C3, C4A, C5, C6, C7, C9, SUPT20H
